Paper: PMC8009291
Gene lists read by software from the paper's tables and supplementary files (Rummagene). Names were converted to human gene symbols, whatever the organism studied; row order is not kept.

Column: NIHMS1669637-supplement-3.xlsx-Sheet1-Unnamed_1
Caption: of RASA1 (n = 1) or NF1 (n = 1) (Figures 1B and 1E; **Table S2**)
Genes (6): KEAP1, NF1, RASA1, SMARCA4, STK11, TP53

Column: NIHMS1669637-supplement-4.xlsx-Sheet1-Unnamed_1
Caption: observe any genes to be amplified and overexpressed in more than one RPA(–)G case (**Table S3**)
Genes (253): AAGAB, ACADM, ACTR10, ADAT2, ADCK5, ADPRS, AFG1L, AIRIM, AKIRIN1, AKR1A1, ANAPC4, ARF6, ARID4A, ARMC1, ARMC2, ARTN, ATG5, ATP6V0B, ATPAF1, ATXN7L3B, B4GALT2, BEND3, BTF3L4, BTN1A1, C18orf21, C1orf216, C1orf50, CAP1, CC2D1B, CCDC149, CCDC24, CD164, CDC40, CDCA8, CDK19, CDKAL1, CDKN2C, CENPW, CITED4, CMPK1, CNOT2, CPM, CPSF1, CPSF6, CPT2, CRISPLD1, CSNK1G1, CYB5R5, CYP4X1, CYP4Z1, CYP7B1, CZIB, DDHD1, DGAT1, DHX15, DIS3L, DMAP1, DPH2, E2F3, EBNA1BP2, EEF1D, EFR3A, EIF2B3, ELP1, EPPK1, EPS15, ERI3, EXOC5, FAF1, FBXO30, FIG4, FOXD2, FOXJ3, FOXO3, FRS2, FUCA2, GLIS1, GMFB, GNL2, GOPC, GPBP1L1, GPX7, GTF3C6, GULP1, H2BC11, H3C6, H4C8, HDAC2, HDDC2, HEBP2, HECTD3, HERC1, HPDL, HSF2, IFT25, INO80C, INPP5B, IPO13, JKAMP, KCNIP4, KCNQ4, KDM4A, KIF2C, KLHDC2, KLHL27, KLHL28, KTI12, LACTB, LIG4, LRP8, LRRC41, LRRC42, LSM10, LTV1, MACF1, MAGOH, MAP4K5, MAP7, MAPK1IP1L, MAST2, MCM9, MDM2, MEAF6, MED23, MED8, MKNK1, MMACHC, MRPL37, MRPS15, MTF1, MTRES1, MUTYH, MYCBP, NAA30, NASP, NCDN, NDUFS5, NFYC, NRDC, NSMCE2, NSUN4, NT5DC1, NUP107, NUS1, OAZ2, OSBPL9, OSTM1, OXCT2, PABPC4, PACRGL, PARS2, PDSS2, PEX2, PEX7, PI4K2B, PIK3R3, POMGNT1, POU3F1, PPCS, PPIB, PPIE, PPIH, PPT1, PRDX1, PRPF38A, PSMB2, PTPRF, PUF60, QRSL1, RABGGTB, RAD23B, RBPJ, RBPMS2, REPS1, RLF, RNF11, RNF146, RNF220, RPF2, RPL4, RPL8, RPS27L, RPS8, RTN4IP1, SAV1, SCMH1, SCP2, SEC63, SEL1L3, SEPSECS, SESN1, SF3A3, SF3B5, SFPQ, SHISAL2A, SLC35E3, SLC6A9, SMAD3, SMAP2, SMPD2, SNIP1, SNX1, SNX16, SNX3, SOCS4, SQLE, SSBP3, STIL, SVBP, TBC1D19, TESK2, THRAP3, TMEM59, TMEM69, TOE1, TOP1MT, TRAPPC3, TRIP4, TRIT1, TTC4, TUT4, TXNDC12, UBL3, UQCRH, UROD, USP24, USP3, UTP11, VPS13C, WASHC5, YBX1, YIPF1, YRDC, ZBTB24, ZC3H15, ZFAND1, ZFAT, ZMPSTE24, ZMYM1, ZMYM4, ZMYM6, ZNF16, ZNF250, ZNF251, ZNF572, ZNF609, ZNF623, ZNF684, ZNF691, ZNF7, ZNF707, ZUP1, ZYG11B
